Source: Rummagene, which extracts columns of genes from supplementary tables. Genes are given as human symbols even where the study used another organism, and not in the table's order.

Genes (11): HDAC1, HDAC10, HDAC11, HDAC2, HDAC3, HDAC4, HDAC5, HDAC6, HDAC7, HDAC8, HDAC9
Column: v1.xml-Table_2-Unnamed_0

Paper: PMC2916045
